Paper: PMC9363773
Source: Rummagene, which extracts columns of genes from supplementary tables. Genes are given as human symbols even where the study used another organism, and not in the table's order.

Column: Data_Sheet_1.DOCX-1-Gene
Caption: gtF1b Cosmopolitan and gtF1b Basal clones with primers including SacI and NheI restriction sites (**Supplementary Table 1**)  Click here for additional data file
Genes (20): PTK2 GAPDH PDGFRA ACTB TGFB1 NONO NFKB1 EGF AKT1 PIK3CA SMAD4 CCND2 PPIH PTEN VEGFA GADD45B LDHA SOCS3 AXIN1 CDKN2A
